Paper: PMC8834467
Source: Rummagene, which extracts columns of genes from supplementary tables. Genes are given as human symbols even where the study used another organism, and not in the table's order.

Column: cells-11-00407.nxml--Protein
Caption: and BamHI (reverse primers) restriction sites. The corresponding Dictybase Gene IDs are listed in **Table 1**  Selected NUPs, their Dictybase Gene ID and the corresponding NPC complexGle1NUP53NUP93NUP155NUP85NUP107NUP133NUP62TPRNUP210
Genes (9): NUP107, NUP133, NUP155, NUP210, NUP35, NUP62, NUP85, NUP93, TPR
